Paper: PMC11983316
Source: Rummagene, which extracts columns of genes from supplementary tables. Genes are given as human symbols even where the study used another organism, and not in the table's order.

Column: ijmsv22p1885.nxml-Table_2-SYMBOL
Genes (5): TMPRSS4, ANKRD22, CCL28, KIF13B, EPHX4
